Gene lists read by software from the paper's tables and supplementary files (Rummagene). Names were converted to human gene symbols, whatever the organism studied; row order is not kept.

Genes (49): APCDD1 MAFB SPON2 GPR15LG GPR132 IGSF9B RNF39 RASGRF1 FIBCD1 GDF6 MAFA HS3ST6 KANK4 FOXQ1 SAMD11 CALHM3 FAM43A MCF2L APC2 LYPD2 WNT7B EXOC3L4 ECM1 PITPNM3 CACNG4 POU3F1 PRAP1 TMEM59L CRIP1 TGM2 CACNA1B LGR6 PGLYRP4 RTN4RL1 SHC3 BMP7 KRT1 CYP26A1 KLHL29 PAPLN CYP2W1 FBP1 TNXB WNT11 ADAMTSL4 MT1A NGB LY6D PGLYRP3
Column: mmc7.xls-common_genes_with_TAS-50_common_elements_in_Shared_PRC2_EZH2_and_PRC1_uH2A_target_genes_in_DU145_Scramble_cells1_and_TAS_Downregulated_genes

Paper: PMC6859500 (part 3 of 3)
